Paper: PMC6749977
Source: Rummagene, which extracts columns of genes from supplementary tables. Genes are given as human symbols even where the study used another organism, and not in the table's order.

Column: cir-140-937-s006.xls-RBP_Expression-Gene_id; cir-140-937-s006.xls-RBP_differential_expression-Unnamed_0
Genes (47): PUM2, KHSRP, FKBP4, ZC3H7B, RBM22, YBX3, HNRNPF, CSTF2T, RBPMS, EIF3D, FUS, CPSF1, TNRC6A, MOV10, METAP2, HNRNPU, METTL3, ZRANB2, SUPV3L1, YTHDC1, FAM120A, LARP4, DDX24, EWSR1, TARDBP, LSM11, HNRNPD, TIA1, PCBP2, SLTM, GTF2F1, SRSF7, RBM47, CPSF4, FASTKD4, ZNF622, NCBP2, QKI, AARS1, SUB1, AKAP8L, MBNL2, PTBP1, YTHDF1, EIF4G2, IGF2BP2, CELF2

Column: cir-140-937-s006.xls-RBP_target_pairs-RBP
Genes (14): EIF3D, TARDBP, SRSF7, PCBP2, YBX3, PUM2, QKI, YTHDF1, AARS1, CSTF2T, EIF4G2, GTF2F1, RBM22, AKAP8L

Column: cir-140-937-s006.xls-RBP_target_pairs-Target_gene_ID
Genes (905): PNMA1, BAG6, EIF3E, SSX2IP, CERCAM, ZMIZ2, ARFGEF2, CKLF, SPRED1, CRK, NUBPL, VIM, TRAPPC6B, MAP3K5, BNIP3, MTHFD1, YWHAB, ATXN2L, NMD3, NDFIP2, PPP4R3B, SGTB, NAP1L1, GBA1, FAIM, MOGS, CCNL1, PSMA4, HSP90AB1, HTRA2, PPP3CC, KLHL5, RNF19B, ASCC2, LSM8, GIT1, MRPL3, GPR180, ZNF548, PAPOLA, PKN1, CFL2, NOL6, ORMDL1, ELF2, NIP7, FAM177A1, RDX, CAPN1, RPE, KLF3, CDC37L1, ATG4C, FNBP1L, XPO5, KCTD20, ALDOA, CASP8, RAVER2, ATF6B, FBXO42, DBT, CD151, LAMB2, GOLPH3L, ARF4, PCMTD1, PCSK6, TLE1, CCNI, UHMK1, THRB, USP12, AP3S1, GOLM2, CORO1B, GPATCH2, AIFM2, PTGS2, FEZ2, TAF9B, HAUS2, IDH1, PTCD2, ZDHHC9, FBXW11, COQ10B, HM13, HDAC7, SLIRP, P3H3, LIMA1, TRMT1L, KATNB1, UNC50, TCAIM, BCL9L, SIL1, SLC26A11, SOCS5, STRN3, ZZZ3, LYRM7, STMP1, RHBDF2, RIPK1, SREK1, NUAK1, PNPLA6, PELP1, CEMIP, PCBP2, TMEM106B, MEF2A, ULK2, SIDT2, CPNE8, TMEM126B, EIF4G1, C1orf21, ABHD10, CALCOCO1, BCOR, PTBP1, HBS1L, PTEN, FEM1B, TMEM132A, TMEM175, PTS, BTG1, CKLF-CMTM1, KLC2, NT5DC3, BAG5, TFIP11, CRELD2, SNRNP27, OFD1, STK38L, DUSP5, DPH3, NRAS, ACTB, NBR1, HEXIM1, UBXN2B, EFCAB14, TMED5, LRRFIP2, SCAI, BLOC1S6, RPS6KA2, NAT10, CPED1, SULF2, NCK1, VHL, HDGFL2, VPS26C, TAGLN2, CLPTM1L, FTH1, METTL5, FRMD3, RBM6, C3, OBSL1, NUDCD3, MOB1B, KRR1, ATG4A, RUVBL2, NADK2, ANKRD40, TGFBR1, WDR46, CTBP1, API5, SLC17A5, KLF13, MRPS6, DIRAS1, ATP2A2, MTMR6, UPRT, ISCU, EDC4, MFF, MBNL1, PPARA, C11orf58, SMAD6, ATP8B2, LIFR, SCYL2, STX17, KIF3B, ZBTB41, ZDHHC5, LHFPL6, TKT, URGCP-MRPS24, KYAT3, MAP3K2, UBE2B, TMEM109, CISD1, STAT6, WDR24, NT5C2, DNAJC15, DNM2, ARHGAP5, RNF11, GCLC, GMCL1, SNRNP200, WDR26, C18orf32, PSMA2, NUDT12, VAT1, ALDH16A1, KIAA2013, JAG2, MSRB3, CHPF, PPP6C, PRKAR1B, RABGGTB, GPN3, METTL14, DNAJC25-GNG10, RRP1, SLC38A10, TMEM102, PFKFB3, HDAC9, CLUH, CUL5, TMTC1, CHUK, NXN, RAD51C, ADAMTS14, TUBGCP6, ING1, ILRUN, PALM, TMEM161A, RBPJ, PLCG1, VPS26B, PRPF38B, SLC12A4, USP11, USP19, OSGIN2, SNTA1, SAMD8, SUCLA2, ZNF592, SHTN1, KIZ, SNX4, PLEKHF2, ACBD3, IRF3, MAPK1, RPS10-NUDT3, ACADVL, MORC2, SLC30A9, GLS, TRPM4, ADIPOR2, SAR1A, LBH, ARL8B, CALM1, PCIF1, WDR41, B3GNT2, MAP3K20, SLC75A1, HIBADH, GLO1, RAP1B, PRXL2C, AP1G2, CAPZA1, SMARCA4, TP53I13, GHDC, RAB31, CARS1, PLEKHH3, NUCKS1, MAPK14, ARIH1, HPCAL1, PPM1H, GNPDA2, PEX13, PHTF2, TMEM123, SLC61A1, TM9SF1, LACTB2, TMOD3, PRKD2, EIF4G2, BET1, TCIRG1, DHX37, PCBP1, VTA1, CEP70, FSCN1, TENT4B, DESI2, GNA13, RGL2, EIF2AK2, XAB2, SLC3A2, PIK3CA, CEP120, RAD23B, MPRIP, OPHN1, RBM18, DVL2, VPS16, ZDHHC3, EPN2, SVIP, KIFC3, PPM1G, KCTD2, AP1S2, ZNF28, SREBF1, GPS1, EPS8L2, NCR3LG1, NMT2, MED15, SOCS4, COMT, SEMA4C, TAF13, UBA1, TCEAL8, ANKRD13A, LMF2, LIN7C, PTPRF, RB1CC1, POC1B, NAGLU, CAPS2, STX3, CRLS1, NOC2L, SMG5, PPP1CB, DCAF6, RNH1, HAPSTR1, PHLDB1, EIF4A2, SDF4, CUL7, GALNT18, PCMT1, LIN9, SH3GLB1, BTBD3, HMCES, SEPTIN2, MXI1, MIGA2, CASKIN2, INF2, MARK3, SPNS1, APOBEC3C, UBTD2, SGSM3, PLXNB2, ARHGEF40, RYBP, SEC62, KLHL28, ZNF518B, GOSR1, MIB2, PLOD3, SREBF2, RRAS2, TIGAR, RABL6, CHD4, AP2A1, VAMP7, POLR2K, ELF4, MAP3K3, SLCO3A1, SUPT5H, ARMC5, ZRANB2, NEK7, ALDH4A1, CEP68, PHACTR2, PHF6, SLC20A1, ITPRIP, UBLCP1, CTSD, CDC40, COASY, DAPK1, SH3GLB2, POLK, SF3B2, ALG11, ACTR2, SLC26A2, TBCD, CIRBP, PBX3, ELOVL5, GPI, SLC16A7, UNC45A, IMPACT, SLC52A2, SCAF1, DDRGK1, MAVS, MVP, SETD7, RIN1, DDX47, ELK4, MAN1A2, BMI1, IFT57, VPS26A, B3GALNT2, CMTM6, GTF2H3, C1QTNF1, FAM168B, SGMS2, FTSJ3, TMED2, IL6ST, GIGYF1, DDX3X, SLC25A3, MRPL30, LYRM2, VANGL1, NEDD1, KEAP1, SP3, GALNT1, ITPRID2, COQ8A, PPP2R1A, DLG1, TSNAX, MAD1L1, USP47, MOB1A, PIGN, UBE2J1, SKI, ISYNA1, METAP2, RBM48, FBXO25, GNG12, GNB4, SLC71A1, C15orf61, IRF2BPL, TDRD7, ASXL1, PPP1CC, ITGB5, KLF9, LYSMD3, RASSF3, PDK1, POLR1F, CHST3, SLC35C1, WDR6, EXOC6B, HINT3, SLC39A13, EEF1AKMT3, CAB39, RBM33, MAGED1, SDE2, ZYG11B, ABCE1, APOL2, GSKIP, RECQL, BCAT1, AMD1, SH2B1, ZNF362, ABCC10, AMDHD2, UBE3C, SEMA7A, MINDY3, GABPB1, UTP23, TCF7L1, RAB11FIP2, CCDC14, RAB2A, SCN9A, PRKCSH, ALDH18A1, CHID1, RASSF8, EXOC5, FKBP10, G3BP2, CHPF2, ATG5, ZMYND11, GPAA1, GOLGA5, SLC39A3, MCM3, ARPC1B, CNOT12, RP2, TAX1BP1, STXBP6, NABP1, GMPPB, RNMT, SPSB3, RPS6KA4, WSB1, FLII, PLCXD1, SLC16A3, ZC3H12C, SNX6, CDK5RAP2, CORO7, RAB18, NSL1, ANKH, PANK3, RBM27, FLOT2, UBAC2, SND1, NAB1, ERO1A, TUBA1B, ATP13A1, HABP4, PYROXD1, DCPH1, BCAR1, ATE1, PHRF1, ZFAND6, GNPTG, CHMP3, SLC22A17, SAMTOR, CDK17, FHOD1, CEP95, YME1L1, CACUL1, BCL3, G6PC3, ENC1, ZMAT2, ADNP, PIK3R4, NR1D2, RRP12, CAPN7, DNAJC3, GCOM1, OSBPL1A, TBCEL, SEPTIN9, LIPA, SBNO1, GPAT4, DNAJC24, CEPT1, SMYD3, CORO1C, GNPNAT1, CKAP4, TTPAL, NUP214, FBXO8, PLEKHB2, PAK4, HEBP2, CPSF1, FBXO32, AKTIP, SLC4A2, SERBP1, PRMT2IP, BRAT1, ZHX3, MED24, AAGAB, NAPG, ALDH2, PPIL4, PPP3CB, SCARF2, KHDC4, NFKB1, BTBD1, RAF1, EPHA2, ZC3H7B, TPD52L1, LRRC41, SIKE1, TBL3, FYTTD1, PTPN11, RNF103-CHMP3, SHOC2, AP1M1, COA5, ZRANB1, PTPRS, CLCN7, TIPRL, KCND3, IMPA1, TMEM50B, PRPF6, CRKL, CFAP97, PITPNB, MSMO1, RPRD1A, C3orf38, RAB28, ARSA, TOP2A, VPS11, CLK1, P3H4, TIA1, LNPK, EMC2, DGKQ, ILF3, FBXL14, XPO1, MYBBP1A, PPOX, DHX16, ADARB1, RMND5A, CD81, METTL3, DSTN, APPL1, POLR1G, FMC1-LUC7L2, SH3BP4, CDC73, TRAPPC14, DPH1, PTPN1, PTOV1, RHBDD3, TNFAIP3, LNX2, CCS, PITPNM1, TYK2, UBE2G1, ERF, FASN, NAB2, USP25, VPS28, STOM, PAFAH1B2, PAK2, RHOBTB3, ANXA1, BNIP2, CTNNAL1, ARL1, HGS, B4GALT6, CMPK1, CRYL1, PARP8, SIAH2, SLC25A46, RNF141, PLCD1, PRKAR2A, POR, CYBA, IPO13, BZW1, PPM1B, B4GALT5, LOC127814297, CSNK1G3, ARPC2, GTF2A1, REEP3, HSPBP1, MIDN, TNFRSF1A, AASDHPPT, DYNC2LI1, ZDHHC14, COMMD2, DHCR7, UBE2Q1, SQLE, TRIM28, ARAF, SSBP4, IFITM10, USP22, MAPK9, XIAP, DHTKD1, NKRF, RAB5B, KMT5A, KLF4, YTHDF3, PLD3, RAB4A, AGAP1, TSKU, TBK1, UBA2, SCRN2, GDE1, HNRNPU, CCDC117, TRPV2, YIPF3, YES1, PCM1, ZHX1, SPG7, PLA2G15, ZNF37A, CNEP1R1, P4HB, MXD1, THOC5, USP5, INPP5A, RNF170, PRMT7, PTCD1, ANXA6, VEZF1, DYM, CD320, UMAD1, C6orf120, RSRP1, TPRA1, TUBE1, EPS8, CLPB, CTU1, YEATS2, APOOL, WDR81, PYURF, ALDH3A2, CD47, TRIM23, GXYLT2, RALY, NECTIN2, LIG1, UAP1, YIPF5, EML3, TSN, EPC2, FAM8A1, CBX4, NCLN, DENR, HIPK3, INTS11, PRADC1, RABL3, AK3, TMEM245, ABL2, RAB3A, COPS2, GAA, MOV10, HSPA8, PTX3, EID1, RCE1, QKI, PTK7, TSLP, HDIP1, TSC2, BKGD, PDIA5, CDKAL1, MKLN1, PFKM, DNASE2, SIX5, PUS7L, PES1, BLOC1S2, VGLL4, CCDC85C, SLC25A24, STRIP1, PUM2, FAM124A, EIF4G3, SEPTIN7, ESYT1, FAM43A, RRBP1, AP3M1, EIF5A2, VEGFC, EGLN1, TRAM2, CSNK1A1, ABCD1, DTD2, PLEKHA2, EIF5, FBXL3, MAFK, RAB10, ANTXR2, ERGIC1, VARS1, MED28, PLCB3, PCGF5, OTULIN, TKFC, KIF13A, GNPTAB, PUF60, MTFR1, ARL13B, VPS36, AFTPH, VPS18, WASL, BOP1, GLIS2, STK11IP, OBI1, AKAP1, SSH1, ZBTB6, STAT2, RLIM, SNX3, RARA, CREB1, PPP2R5C, LRIF1

Column: cir-140-937-s003.xls-Buffered-ENSG00000188976
Genes (1013): SAMTOR, FLII, ACAD11, RSPH3, HECTD3, SMTN, RNF103, LRRC40, ERF, SERPINH1, STT3A, YBX3, TUBB2A, GATA5, TRO, BZW1, VPS18, UBA3, NF2, U2AF2, POLR2M, SETDB1, TAOK2, FZD2, BOP1, COL5A1, RHBDF2, MVP, DNAJB9, SLC35C1, GCN1, PRPF6, EFEMP2, DHX34, BCAP31, IL6ST, CUL5, LMF1, OTULIN, GTF2A1, CRELD2, UBE2Q1, ALDOA, ZNF28, MED15, SH3BGRL, TRPM4, GIT1, TMOD3, CENPT, PYURF, SPSB3, ZFX, XAB2, ANKRD40, APPBP2, TUBA4A, DYNC2I2, SRP72, CDC37L1, SLC20A1, UTP23, SYNC, IRF2BP2, HACL2, LRPAP1, DHX37, NRIP1, ENG, SNX7, HSPE1-MOB4, ZNF668, NECTIN2, P4HA2, TSNAX, GDPGP1, AHR, SNX2, ABCE1, PPP4R3B, DALRD3, WDR81, PRAG1, SBNO1, MTFR1, CIRBP, PHETA1, CCSER2, STAT2, PAK4, MIB2, ALDH16A1, ANO10, RNF19B, MUTYH, SAMD8, CEP83, LTBP3, ACADVL, IFITM10, NFKB1, PLEKHM3, KCTD20, LYRM7, PFKFB3, PHF6, EIF4G3, NUP93, LSM8, SDE2, GUSB, COMP, BDP1, MCOLN1, CALR, UNC119B, GEMIN5, EDC4, PTBP1, SSC5D, DTD2, FRS2, OTUD4, ZNF644, TRIM47, STRIP1, MIER1, COMMD3-BMI1, PPP1R13B, PIK3R4, AVL9, GPR108, MOB1B, R3HDM4, CKAP4, ARSA, JAZF1, BMP2K, HYCC1, CYB561D1, TMEM123, VPS26C, THUMPD2, RUVBL2, PDK1, CCNI, LRSAM1, GLO1, HGS, VEZF1, P4HB, NANP, PITPNB, RAD21, COASY, SLIRP, MARK3, AK3, RNF170, TGFBR1, C11orf58, SNX6, BTBD1, RIMOC1, TSPAN10, CEP70, KBTBD8, SUCLA2, HAPSTR1, GNPTG, GHDC, ZDHHC5, APOL2, ABTB2, GAS6, COG1, SKI, COMMD2, SCRN1, ALDH4A1, WDR6, CEP97, DNAJC22, PITPNM1, EIF5A2, BBS1, KDELR1, C21orf91, SEC14L1, STK11IP, POLK, TIAL1, GGCX, DNAJB14, PHTF2, CNTROB, PPP3R1, DNM2, SLC25A46, OFD1, PRKAA2, SNX13, KIAA2013, ALG12, SLC22A17, EMB, ARPP19, FER, GLB1, PTOV1, DHTKD1, PTGS2, HMG20A, GMFB, KCNT2, PRKG1, NOL6, SGSM3, CHUK, APOOL, SRPX2, MSANTD4, PTAR1, CHURC1, ATP13A1, SLTM, PLXNB2, PTPN11, PALM, BCAT1, PBXIP1, LAMC1, NFYB, CNOT1, ABHD5, SNRNP200, ACAP2, EXOC6, PTCD2, SLC35H1, IRF1, LRRC47, SECISBP2L, BMI1, IGFBP7, HLA-C, ITGA5, SNAPC3, PAF1, FKBP15, ARPC1B, SEPTIN11, ACLY, RAB5B, FBXO25, GOPC, LOXL1, DNAJC28, DPAGT1, COA5, MCL1, CCS, PIGG, USP7, CC2D1A, TMEM109, RPS6KA3, NEK7, DDX55, GANAB, VTA1, MEPCE, AGPAT5, PCSK6, AEBP1, UNC45A, RIN1, ENPP4, SOCS4, ZMYND11, RCE1, SLC2A13, SH3BP4, RCN3, SGTB, NLRP1, DNAJC15, ARL15, MEGF6, EXOC5, C1QTNF1, ADPRS, CLEC11A, MIDN, PRKAR1A, CPSF1, LYRM2, DMTF1, MRAS, NUAK2, ACOX3, CCDC186, ZFY, ZNF24, STMP1, KIAA1755, KIF3B, METTL14, MAN1B1, TM9SF1, VAMP7, DUSP5, ZNF626, PLEKHG5, ANXA6, CHID1, METTL13, CLPTM1L, APLP1, NOMO1, PRPF8, PELP1, STARD4, BLTP1, USP25, CORO6, GALNT1, PEX6, PLK3, MIGA1, GRN, CLK1, PRKCSH, KIFC3, PFKP, UBXN7, CDAN1, ATE1, ITPRIP, THOC5, POLG, L1CAM, MOGS, MXI1, ZYG11B, SEMA7A, TMEM102, RBBP5, P4HTM, PIH1D1, PLEKHH3, HSPA5, ZBTB17, ZNF148, BMP6, DDX3X, JAG2, SEPTIN7, SIDT2, SSX2IP, LRRC27, POLR1F, BAG6, CCDC122, OXR1, RGS5, FBLN2, ARHGAP12, HSPBP1, PANK3, SLC15A4, KIF2A, ALG11, ADNP, XPO4, MARS1, RICTOR, VANGL1, MYO9B, EML3, EXOC6B, CLPTM1, ERCC4, BMP1, C6orf120, PAM, PCMTD1, UBA2, SMAD5, CEP95, CISD1, CLCN7, CASKIN2, ZBTB6, DEK, NPR2, CTDP1, TTC33, NYNRIN, UMAD1, PIM1, MTX3, ESYT1, METTL16, ANAPC2, CFAP97, CNOT7, ABCB8, TM9SF4, KATNB1, KLC2, CSNK1G1, ACVR1, CCAR2, ARPC5, TBC1D23, COL5A2, KRAS, ZNF574, MYBBP1A, DDX52, ELAC2, MTMR4, RPS6KB1, ZNF439, CHMP3, IL1R1, PJA2, COL1A2, NOL4L, KATNAL1, CLPB, PKD1, CBX5, WDR24, EID1, CSNK1G3, PTPN14, TRAPPC14, GPAA1, SETD6, FBXO8, PNPLA6, PRKAR1B, CLU, MMP2, AAGAB, RUFY2, RPN2, PLCB3, ZDHHC20, NCOA4, EPHB3, PPP2R5C, ELK4, ATXN2L, SMAD6, VIM, MOB1A, WDR41, FBXL14, DHRS1, IFT57, CDH2, COL16A1, CDK6, GALNT16, STX12, E2F7, RPS6KA4, ZNF121, RNF11, TUBA1A, PES1, BCL3, MALT1, NUBPL, CHPF, MIB1, CHPF2, HM13, MFSD2A, PNKP, RBBP6, SRGAP2, LAMB1, GTF2A2, GPS1, TXLNG, UBE2D1, CHSY3, MORC3, PAFAH1B2, RRP1, NCKAP5L, CRK, FOCAD, PAPOLA, BCAR1, GALNT18, SLC16A3, PLOD3, ZSCAN18, ASL, USP5, SCPEP1, ZKSCAN8, ARAP3, SLC12A4, ENC1, SRPK1, COMT, RBM6, COL4A3, P3H4, ITPRID2, ABCC10, SCAI, PTPN1, BRAT1, PGBD4, SCARF2, YTHDF3, TKFC, FMC1-LUC7L2, FHOD1, GNB4, SCP2, GPNMB, ALG1, GCOM1, KCTD10, GPR68, CCDC149, CDKL5, KRT7, KIF21A, QKI, KLHL5, CCNT1, DROSHA, CMTM6, PLOD1, MAP3K2, UACA, APPL1, RIC1, LIG1, NAB2, PIGA, RNPEP, SNAP23, TUBB, USP11, UBE2V2, C3orf38, EIF3E, SPG7, SF3B2, DCUN1D3, RAD52, TRAF5, CCDC22, PTGIR, SLC75A1, CACUL1, UBLCP1, REEP3, LIF, PHRF1, SLC4A2, NUCB1, CHD4, EMILIN1, IFNAR1, ZFAND6, TBL3, FAM168B, RIPK1, MBNL1, ZFYVE1, UBE2W, EPS8, ACTC1, NUDT12, KLHL8, ARL8B, RELT, SNRPG, CLIC4, RRP12, TPRN, CBX4, ARL13B, RARA, VPS26A, KLF6, MAPK1, PTDSS2, NIPA1, BSG, COL3A1, HSBP1, DDX23, ACAD10, IPO13, TRPV2, P3H3, NDST2, OS9, LGMN, MCM3, RUSC2, SUPT5H, GLG1, PPOX, RPRD1A, EIF3B, ZMAT3, ZFYVE19, MROH1, VAV2, PHTF1, PLCD1, CAPZA1, ZFYVE27, RRBP1, NCK1, SDCBP, TUFM, SAR1B, APOE, TPP1, SERTAD2, DHX40, PHAX, QSOX1, PDGFA, BLOC1S6, SETD7, ZNF770, RAB11FIP2, RAB10, DNAJC25-GNG10, USP9X, LRRC58, AP3M1, TAOK1, PUS1, MAT2A, ZBTB41, CTSD, BCOR, NKIRAS1, CREBRF, LEPROTL1, COL4A1, ARMC6, TTPAL, SGK1, PRKAR2A, TRMT1, ICE2, SACK1G, LAMB2, KDM6B, ADAMTS14, DDX3Y, PCBP1, XYLT2, DNASE2, KIF1C, TMED5, JKAMP, IHH, NSD3, GNG12, SYNM, TAB3, NRAS, TENT4B, UBE2G1, TSKU, TCIRG1, ALDH2, TBC1D10A, CAPZA2, GMPPB, TNFRSF1A, NMT2, SLC38A10, PSMD2, LMBRD2, RPAP1, RBM48, EPAS1, VASN, RMND5A, FYTTD1, MAP3K20, API5, OSGIN2, OTUD1, ZNF766, PPM1G, PUS7L, LUC7L2, SOX4, LEPROT, TMEM106B, MINDY3, USP12, ETFRF1, DCPH1, WASHC4, MED24, AP3S1, ZDHHC9, YES1, TXNDC11, PLD3, GPRC5A, SCRN2, TBK1, ARHGEF40, NUDCD3, ATP10A, C6orf62, NABP1, OGT, SLC1A4, XPO5, EFR3B, C5orf24, ZC3H12C, RPN1, TNPO1, CARNMT1, TMEM115, HIGD1A, CBFB, AFG2B, ASCC2, TUBGCP6, PSD3, SDF4, MRPL30, FNBP1L, VARS1, KLF3, CSF2RB, DCAF5, SLC52A2, EIF4B, RPE, FSCN1, NCOA2, WASL, PCNX3, FAM107B, CD320, WHRN, SND1, TMC7, CDC40, MINDY2, ZNF518B, ROBO1, C18orf32, BCL9L, MYSM1, PLEKHB2, PTCD1, EIF2AK2, NCLN, SEMA4C, DPYSL2, MLLT10, DHX16, GNPDA2, GAA, NT5DC3, AIFM1, PLXNA3, LMF2, GTF2H5, VPS36, UBXN2B, LOXL3, PPARA, FAIM, NAGLU, SREBF1, KLC4, FBN1, TMEM132A, UBA1, TMEM161A, TCAIM, MRC2, KEAP1, SLC30A9, GABPA, SHOC2, FAM217B, OGFRL1, ALAS1, WDR46, CREB1, P3H1, MIDEAS, TRIM27, SLC61A1, NAT10, CCNL2, ZNF646, MORC2, RHBDD3, TNFAIP3, HEXA, CARS1, VCP, PCDHB14, MIEF2, ADCK5, LRRC41, RAB4A, SH2B1, FTSJ3, ATF3, VPS11, PDCD11, THAP5, MIER3, GLB1L2, MAPK9, ATP6AP1, CYBA, DCUN1D1, THBS3, IRF3, MMP19, TYRO3, SLC39A3, UHMK1, MCM9, ATP1A1, EIF4G1, CBL, TYK2, MDM2, SNX33, AAAS, TBX3, ACO2, PDIA5, OPTN, NFATC4, MED28, TEAD1, DDOST, STRN, HTRA2, ARFIP1, FOXN2, PRKD2, LOXL4, SLC17A5, MKLN1, FCF1, EXT2, KLF4, MMGT1, PLXNA2, HCFC2, ARHGAP29, ITGA11, FZD7, CHM, ELF4, FBXW11, PPP1R13L, PTK7, CALCOCO1, SNX4, PRRG1, SIL1, GLI2, TUBA1C, EPB41, PHACTR2, PHLDB1, DRP2, DUS3L, MAGED1, SDHA, TRMT11, ZFP91, CPT1C, SULF2, DBT, ANKRD13A, YIPF3, CD151, GLIS2, AP1M1, ZNF408, LRRC14, VHL, ZNF106, G6PC3, AGPAT2, SLC1A5, CDK5RAP3, RASSF3, SETDB2, CFL2, TUT1, ABCD1, COPS2, KPNA5, C1QTNF5, MICAL1, PER1, RASSF8, SPNS1, SLC25A36, BCS1L, TP53I13, LGALS3BP, MIGA2, CALHM2, KYAT3, GPI, LFNG, CUL7, SAR1A, MFN1, EPHA2, GTF2H4, RNF31, AASDHPPT, BAG5, KCTD11, TUBB4B, HMGB2, TMEM68, RAB31, ABCD3, TMEM175, SMARCD3, C2CD5, SCAMP1, PCDHGB4, NKRF, FAM43A, TMEM39A, MAD1L1, WRNIP1, IMPACT, MTMR9, YKT6, GBA1, TRAPPC12, GPC4, ARL5B, FAM171B, ADIPOR2, SEC62, GPAT4, ITGB5, SYMPK, ARMC5, SENP1, TUBA1B, EMC1, PCIF1, PIEZO1, RAB8B, MBP, DDRGK1, PLTP, CD81, IRF2BPL, SLC3A2, FOSB, CERCAM, ETS1, FKBP10, TRIM28, COL8A2, STX17, EPS8L2, EPHX1, SIX5, SP3, STING1, TPRA1, PRMT2IP, RNMT, RAP1B, POLR1G, TLR4, OBI1, HDGFL2, PNMA1, CTDSPL2, SCYL2, LTBP1, TFIP11, ALDH18A1, SLC39A13, GPALPP1

Column: cir-140-937-s003.xls-Translation_exlcusive-ENSG00000188157
Genes (445): TMEM259, ZNF775, KISS1, SNX3, MED4, CCDC80, PPP2R1A, RP2, R3HDM1, STAT6, HEXIM1, PIK3R2, PPP3CB, C19orf47, USP19, ZBTB4, PRRT3, EEF1AKMT3, ARSG, RNH1, ZMIZ2, RNASEH1, PCDHGB3, PCDHGA1, PCDHGA2, ILRUN, POC1B, ADCY3, GEMIN4, BOLA1, ZBTB47, SLC39A1, ASMTL, KHDC4, NUP43, PTPRF, KLHL28, HPS6, SEMA3B, LMNA, CNEP1R1, CD14, HYAL2, EPHX2, LYSMD3, C1S, MCFD2, TSN, RBMX2, RBFA, RBCK1, GSN, PUF60, EFCAB14, MELTF, ERBB2, SLC12A9, PCDHGC5, RECQL, UBTD2, GABPB1, RNF103-CHMP3, FERRY3, NUCKS1, SPPL3, PACSIN3, TBCD, MAP1S, PRADC1, DNAL4, RPLP1, PELI2, ADGRL4, SPOPL, QTMAN, DPH1, EMC2, PTPRS, TSEN54, C14orf132, ABCA3, SCAF1, GTF2H3, CFB, ADAMTS7, CTSF, ECM1, KRR1, UBAC2, CCDC43, HSP90AB1, SLC9D1, ELF2, GPN3, PLPP7, SARDH, FKBP14, ASPHD1, ATG4C, AMFR, FTL, GPRASP3, DUSP11, IGSF8, ASXL2, CLUH, PCDHGB7, ZMAT2, ADAMTSL1, PLCXD1, ARHGEF17, GNA13, HBS1L, ARPC2, RAB27A, CUEDC2, RAB2B, CDC73, ATP8B2, MOV10, COL6A2, ZWILCH, TIMP1, TCEAL8, TRAPPC6B, AP2A1, CYB5R1, DENR, ZHX1-C8orf76, FBXL18, MSRB3, DCTN6, ZC3H7A, TIA1, IGFBP6, PCDHGA4, IBTK, ZNF234, DSTN, PCDHGB2, MTERF3, EHBP1L1, GDPD5, VGLL4, CYFIP1, MRPL3, STIM1, IFT25, NUP42, NUDT2, SLC25A3, DCAF13, RAB34, TREX1, NSL1, LAMA2, CPE, GIGYF1, IMPA1, IFT88, CDK5RAP2, SNRNP27, THOC6, PCDHGA9, INTS11, SLC2A6, GDE1, ZNF592, TAF13, ABHD15, PCDHGA5, LTBR, PCDHGB6, LSM5, RAB18, SMARCA4, GNB2, ZDHHC24, G3BP2, HDAC7, SSBP4, RLIM, SLC26A11, ELMO2, ITGA3, HNRNPU, UNC93B1, PLAUR, COQ8A, CTBP1, MFAP3, ZBED6, CD2AP, SCRIB, RANGAP1, TNC, PLCG1, AP1G2, CCDC117, PLEKHF2, ZFYVE9, SLC26A2, PTS, SIKE1, RDX, PCDHGA3, ABCC1, EPHB4, ATG4A, NPDC1, AAR2, SEPTIN2, HDHD5, TRIP6, PPP1CB, HTRA1, PCDHGA6, ACBD3, PCDHGA7, VPS28, PLA2G15, COX11, SCAP, ARAF, COG3, TAP2, FEZ2, CANT1, PCDHGC4, PRPF38B, BCAS2, FASN, NMNAT1, CIP2A, HDAC3, NTN4, ADAM15, APLP2, VPS16, FAM91A1, MTHFD1, KLF13, SH3GLB1, PCDHGA11, HAUS2, RBM33, FAH, VAT1, CALM1, LPIN2, CAPN7, RAB2A, SRPX, SLIT3, ISYNA1, DPH3, GLS, DEDD2, NADK2, TMED2, KMT2B, ASXL1, SVIP, COG8, RBM18, CORO1B, PLXNB1, TRIM23, SLC16A5, WDR26, DHCR7, GMCL1, TECPR1, ARPC1A, METAP2, VAC14, STX2, NAGPA, DGKQ, FBXL3, XIAP, DVL2, TAGLN2, OBSL1, YWHAB, AMDHD2, ACTB, ATG2A, LRP10, TSC2, SLC33A2, ACTR2, HOOK3, ALS2CL, LOXL2, PCSK7, DESI2, LRP5, CCDC107, MAN2B1, MMP15, SDHAF3, TDRD7, TSPAN4, NIP7, AFF4, SH3BP5L, ABCB9, USP45, MPRIP, DOLK, MTMR6, EEF1A2, AP1S2, TMEM117, DNAJC24, INIP, OTUD6B, PFKM, BNIP2, TIGAR, PPP6R2, PYROXD1, GPR137, TLE1, ILF3, RNF14, SENP5, SLC16A7, ADGRL1, CDH11, RGL2, PRMT7, RRM2B, SEC22A, BLZF1, ITGA7, RABEP1, PYGB, CLN3, FTH1, DCAF8, PEX13, HK1, SEZ6L2, ATF6B, SGCB, APEH, DPP3, RABL3, FGFR1OP2, PSMD10, URGCP, NMD3, PSMD3, CKAP2, PSMD5, F10, FASTKD4, RABL6, LIN7C, DNAJC3, CORO7, MEGF8, SLC25A24, CSNK1A1, GIPC1, TRUB1, LZTFL1, IKBKE, ADGRE5, ZRANB2, C3, ADCK2, PML, FCSK, PCDHGA10, PCNP, DNAI4, DYNLT3, POR, PPIP5K2, ETAA1, POLR2K, FAM234A, SQLE, INF2, GPC1, PLXNB3, GSKIP, EIF4G2, NAPG, SLC38A7, FGD1, PPIL4, PEPD, RBPJ, MBOAT7, IGFBP2, IGF1R, POMT1, SLC12A7, TKT, CSK, SREK1, CCDC14, TRMT61A, PCDHGA12, CAPN1, FBXO9, ZBED11, COL4A2, WFS1, FADS3, BICD2, FARP1, SLC67A1, ATG5, FBXW2, NUP214, MIIP, DPP7, NRSN2, SUN2, MXRA8, PKN1, PCDHGB1, CNOT12, PCDHGA8, AHNAK2, PCBP2, GOLM2, WSB1, CTSA, CTU1, GPATCH2, SBF1, SELENOO, DYNC2LI1, TMEM263, DCTN5, COQ10B, SMO, CDIPT, PRKD3

Column: cir-140-937-s003.xls-Intensified-ENSG00000117394
Genes (178): MAP3K10, CDK14, DZIP1, TEK, ST6GALNAC4, XPO6, EFR3A, KRT18, SEMA4B, TOR4A, LRRC42, IRAK1, GPR180, CYP26B1, CHD2, ZNF302, KDM7A, MAPK14, CENPV, EHD1, ZNF561, CCN1, EZR, ACSS2, ATP7B, EXT1, EPB41L1, CMPK1, ITPK1, ODF2L, FAM177A1, SLC45A4, C1RL, ARL1, SPIN1, RDH5, TSC22D3, TMEM131L, DMPK, SFXN3, IKBKB, AKAP8L, CKLF-CMTM1, SLC27A1, VTN, MAFG, SBNO2, ZNF329, SMC5, MST1R, TRIM11, ZNF362, MATN2, TGFB3, ARF4, ARL3, OXTR, PPP1R10, EGR1, CUEDC1, CDKN1C, ARHGEF11, NEU1, AZIN1, FASTKD1, PABPC4L, SUB1, ZNF765, GXYLT2, CSRNP1, TAP1, JUN, DLGAP4, ADAMTS1, PSEN2, BCAT2, KIRREL3, LZTS2, ZHX2, IFT140, MIA3, RAB11FIP5, BIN1, CHKA, SCD5, FAM193B, RAB9A, LAMA5, PKP4, MAFK, CLSTN3, SKIL, TIPARP, AMD1, BLOC1S5, SLIT2, ETNK1, SNX30, ZNF469, NISCH, ATP6V1G1, ELK3, LRRN4CL, RBM5, FOS, RNF123, TM7SF2, SLC5A6, EPHB6, GOSR1, NID2, CDK17, YIPF5, RRAD, HDIP1, DENND5B, CAPS2, PTK2B, ACIN1, HDAC5, EIF5, HES1, FAM111A, BET1, FMN2, WBP1L, SELPLG, BDNF, GNPNAT1, CHST3, UBE2J1, ICAM1, HIP1R, BLOC1S2, RAB30, TRIB1, GOLGA5, SH3BGR, ZCCHC24, PC, GPRC5C, VSIR, ZNF583, INHBB, ADGRA3, THSD1, ATF1, DIXDC1, STK38L, AKTIP, FAM110B, NPC1, MEX3B, LUC7L, TMEM43, DAGLB, LZTS3, RNF217, COG6, UBE2O, RTL6, PSMA4, SLC35E4, KRT19, KLF10, RIN2, LIN9, RSRP1, ELK1, SVEP1, ADRA2A, GDF6, ISCU, CKLF, RYBP, DUSP6, ELOVL1, AJUBA
